Paper: PMC6167476
Gene lists read by software from the paper's tables and supplementary files (Rummagene). Names were converted to human gene symbols, whatever the organism studied; row order is not kept.

Column: fimmu-09-02185.nxml--Receptor
Genes (5): CCR2 CCR4 CCR5 CCR7 CXCR4
